Paper: PMC4613243
Source: Rummagene, which extracts columns of genes from supplementary tables. Genes are given as human symbols even where the study used another organism, and not in the table's order.

Column: ijms-16-21087.nxml--Compounds; ijms-16-21087.nxml--Compound_Name
Caption: (LGA). The docking scores, predicted binding energies, inhibitory constants and other energies were calculated (**Table 2**)  7,8-DHF and 36 di-hydroxy flavonoid derivatives with corresponding energies obtained from docking with TrkB-D5 using AutoDock program. BEe Estimated binding free energy in kcal mol−1; Ki Inhibitory constant in micro-molar; IMEe Final Intermolecular Energy in kcal mol−1; Vdw–Hb–Ds van der Waals-hydrogen bond-desolvation energy component of binding free energy in kcal mol−1; Ee Electrostatic energy in kcal mol−1; IEe Final total internal energy in kcal mol−1; TFEe Torsional free energy in kcal mol−17,8-DHFC1C2C3C4C5C6C7C8C9C10C11C12C13C14C15C16C17C18C19C20C21C22C23C24C25C27C28C29C30C31C32C33C34C35C36
Genes (19): BBS9 C12orf57 C2 C3 C4A C5 C6 C7 C9 CD82 CKLF MIEN1 NUCLEOLIN PLAC8 POLR3F POLR3G POLR3H SUPT20H TBL1XR1
